Paper: PMC13770843
Source: Rummagene, which extracts columns of genes from supplementary tables. Genes are given as human symbols even where the study used another organism, and not in the table's order.

Column: v1.xml-Table_1-Target
Genes (10): CHEK1 CCNA2 HSP90AA1 ALB AKT1 SRC PARP1 ANXA5 KDR CDK2
